Gene lists read by software from the paper's tables and supplementary files (Rummagene). Names were converted to human gene symbols, whatever the organism studied; row order is not kept.

Genes (69): ADGRG1 ANXA2 BACH2 BATF BCL2 BMAL1 CCL4 CCL5 CCR5 CCR7 CCR9 CD27 CD28 CX3CR1 EZH2 FAS FASLG FOXP1 GNLY GZMB GZMM HIF1A ID2 IFNG IL12RB1 IL12RB2 IL2RB IL2RG IL7R IRF8 ITGA4 ITGAL ITGAM ITGB2 KLF9 KLRD1 KLRG1 KLRK1 LEF1 LGALS1 MKI67 MYB MYC NFKBIE PDCD1 PRDM1 PRF1 RUNX3 S1PR1 S1PR5 SATB1 SELL SLC1A5 SOCS1 SOCS3 SOCS7 STAT4 TBX21 TCF7 TNF TNFAIP2 TNFRSF1A TNFRSF1B TNFRSF25 TNFSF10 TNFSF12 ZEB1 ZEB2 ZNF683
Column: fimmu-13-849922.nxml--Unnamed_0
Caption: to early stages of CD8 T-cell differentiation were highly expressed in the Tn ( **Table 1**)  Selected differentially expressed genes between ex vivo Tn, Tinter and TtermGene nameCCR7LEF1MYBSELLIL7RCD27TCF7ZEB1MYCKLF9CD28CCR9BACH2BCL2SATB1HIF1ATNFRSF25S1PR1SOCS3FOXP1GNLYADGRG1CX3CR1ZEB2S1PR5ITGAMPRDM1GZMBFASLGCCL5KLRD1TBX21KLRG1IFNGKLRK1GZMA2SLC1A5LGALS1TNFAIP2IL2RBCCR5ZNF683BATFTNFTNFSF12CCL4PRF1PDCD1ANXA2ITGALIL12RB2MKI67TNFRSF1BFASNFKBIEIRF8ITGB2TNFRSF1ARUNX3SOCS1ID2TNFSF10EZH2ARNTLGZMMIL12RB1ITGA4SOCS7STAT4IL2RG

Genes (1154): ABCA2 ABCA7 ABCE1 ABHD15 ABHD17B ABHD3 ABI1 ABLIM1 ABRACL ABRAXAS1 ACAT2 ACBD6 ACOT11 ACTN1 ACTN4 ADAM15 ADAM8 ADCY7 ADGRE5 ADGRG1 ADGRG5 ADH5 ADORA2B ADRB2 ADSL AEN AFF3 AGAP3 AGFG2 AGO2 AGO4 AGTPBP1 AGTRAP AHI1 AHNAK AKAP7 AKT1 ALCAM ALDH3A2 ALDOC ALPK2 AMIGO2 AMPD2 ANGPT2 ANKRD13D ANO6 ANTXR2 ANXA2 ANXA5 AOAH AP1S2 APBB1 APBB1IP APEX1 APOBR APP ARF6 ARFGAP3 ARHGAP21 ARHGAP23 ARHGAP26 ARHGAP27 ARHGAP31 ARHGEF11 ARHGEF16 ARHGEF3 ARID3A ARID5B ARPC5L ARRB1 ARRB2 ATAD2 ATF6 ATF7IP2 ATG16L2 ATG4D ATOH7 ATP11A ATP2B1 ATP2B4 ATP5MC2 ATXN7L1 AXIN2 B3GNT2 B4GALNT2 B4GALT1 BACH2 BAG3 BATF BCL2 BCL2A1 BCL2L1 BCL2L11 BEND5 BHLHE40 BIN1 BLTP1 BLVRB BMAL1 BMP2K BPNT1 BRCC3 BRD2 BRPF3 BST2 BTF3 BZW2 C1QBP CA5B CAB39 CAB39L CALCOCO1 CAMK2G CAPN2 CARHSP1 CARMIL2 CARNMT1 CASP2 CASP7 CASS4 CAVIN3 CBLB CBX8 CCDC12 CCDC50 CCDC59 CCDC6 CCDC71L CCDC82 CCL4 CCL5 CCNE1 CCNYL1 CCR5 CCR7 CCR9 CCSAP CCT2 CD151 CD164 CD1D CD226 CD244 CD27 CD28 CD300A CD58 CD6 CD69 CD79A CD86 CD96 CD99 CDC123 CDC14B CDC42BPG CDC42EP3 CDC42SE1 CDH1 CDKAL1 CDKN2C CDR2 CEBPB CEMIP2 CEP135 CERS2 CERS4 CERS6 CHD7 CHST12 CHST2 CHST7 CHSY1 CILK1 CINP CITED2 CLCN3 CLINT1 CLIP2 CLIP4 CLNK CLPP CLSPN CMPK2 CMTM7 CNNM4 CNP COMMD7 COPRS COQ2 COQ8B COQ9 CORO1C COX17 CPD CPEB2 CPM CPNE2 CPPED1 CPT1A CRACR2A CRELD2 CRYL1 CSF1 CSGALNACT2 CSKMT CST7 CTDSP1 CTNNB1 CTSB CTSC CTSD CTSH CUL3 CX3CR1 CXXC5 CYRIA CYTH4 CYTIP DAAM1 DAPK2 DAPL1 DBNL DBP DCLRE1C DDIT3 DDT DDX21 DDX55 DECR2 DEDD2 DENND1B DENND2D DENND3 DGKA DHX34 DIP2A DKC1 DLG4 DNAJB13 DNASE1L1 DNASE2 DOCK5 DOCK9 DOK2 DPYD DPYSL2 DRC3 DUSP16 DUSP4 DUSP5 DUSP6 DVL3 DYNLRB1 DYNLT3 DYRK1B DYRK2 EDEM1 EEF1A1 EEF1B2 EEF1G EFHD2 EGLN3 EHBP1L1 EIF2B1 EIF2D EIF3B EIF4A1 EIF4E3 ELAC2 ELF4 ELK4 ELOVL5 EMB EMILIN2 EML4 EMP1 ENTPD4 EPB41 EPS15 EPSTI1 ERAP1 ESF1 ESYT1 EVL EXOC3L2 EXOSC5 EXT2 EZH2 EZR F2R F8 FADS1 FADS3 FAM107B FAM162A FAM171B FAM43A FAM76A FAM89B FAR2 FARSB FAS FASLG FBL FBXO34 FCER1G FCGR3A FCHSD2 FCMR FCSK FEN1 FER FGL2 FGR FHOD1 FKBP11 FKBP5 FLNA FLNB FMNL1 FMNL3 FOSL2 FOXD2 FOXO3 FOXP1 FOXP4 FPGS FRY FSCN1 FTSJ3 FXYD7 FYCO1 GAB3 GABBR2 GADD45B GADD45G GARIN3 GARIN5A GART GAS6 GAS7 GBP1 GCAT GDPD5 GFI1 GFUS GIMAP5 GIT1 GIT2 GK5 GLCCI1 GLUL GMDS GMIP GNA12 GNAQ GNB2 GNL3 GNLY GOLIM4 GOLM1 GPATCH4 GPR174 GPR37 GPR55 GPX1 GRAMD1A GRAP GRB2 GRK3 GRK4 GRWD1 GSTA4 GTPBP4 GTSF1 GYPC GZMB GZMK GZMM H3C6 HABP4 HBS1L HDAC4 HDAC7 HDDC3 HDGFL3 HEG1 HERPUD2 HIF1A HINT2 HIPK2 HIVEP1 HMGB2 HMGN1 HNF4A HOMER2 HOPX HPSE HSD17B8 HSP90AB1 HSPB1 HSPE1 HVCN1 HYCC1 IARS1 ICAM3 ICOS ICOSLG ID2 IDH3A IER2 IER5 IFFO2 IFITM3 IFNAR1 IFNG IFNGR2 IFRD2 IFT80 IGF2R IGFBP7 IL10 IL10RA IL12RB1 IL12RB2 IL27RA IL2RB IL2RG IL4R IL7R ILK IMPDH2 INF2 ING5 INKA1 INPP5D INSRR INTS13 IPCEF1 IPO11 IPO4 IQGAP2 IQSEC1 IRAG2 IRAK2 IRF5 IRF8 ITGA4 ITGA6 ITGAL ITGAM ITGB1 ITGB2 ITK ITM2C ITPR1 ITPRIPL1 JAKMIP1 JAML JAZF1 JUP KAT2B KCNA3 KCNAB2 KCNB1 KCTD10 KDM5B KIAA0930 KIF1C KIF21B KIF7 KIFC2 KLF10 KLF2 KLF3 KLF9 KLHL6 KLHL8 KLK7 KLRD1 KLRG1 KLRK1 KNOP1 KTI12 LACTB LANCL2 LAPTM5 LASP1 LAT2 LATS2 LAX1 LBH LCN2 LCP1 LDLR LDLRAP1 LEF1 LEO1 LGALS1 LHPP LIMD1 LITAF LIX1 LLGL2 LMNB1 LMO4 LNPEP LPAR5 LPCAT2 LPGAT1 LPIN2 LPXN LRP1 LRP11 LRRC42 LRRC8A LRRC8C LRRFIP1 LSM14B LSP1 LTB LTBP1 LY75 LY9 LYAR MACO1 MALT1 MAN1C1 MAN2B1 MANBA MAP2K2 MAP2K3 MAP3K1 MAP3K14 MAP3K8 MAP4K4 MAP4K5 MAPK3 MAPK6 MAPKAPK2 MBD2 MBOAT1 MCM3 MCU MDK MDN1 MED27 MEF2A METRNL MEX3C MFGE8 MFSD6 MGAT4A MGST1 MICAL2 MIDN MIIP MINK1 MISP3 MKI67 MLF1 MLLT1 MLXIP MMD MOB3A MON1B MPHOSPH10 MPND MRPL12 MRPL18 MRPL40 MRPL45 MRPL52 MRPL55 MRPS15 MRPS18B MRPS26 MRPS9 MRTO4 MSN MT-ND3 MT-ND4L MTFP1 MTHFD1 MTSS1 MXI1 MYADM MYB MYBBP1A MYC MYCBP2 MYL9 MYO1C MYO1F MYO1G N4BP3 NAA25 NAA40 NABP1 NACA NALF2 NAPSA NBEAL2 NCAPD3 NCK1 NCLN NCR2 NDRG1 NDUFA7 NEDD4 NEDD9 NEK6 NFAT5 NFATC2 NFIL3 NFKBIA NFKBIE NFKBIZ NHERF1 NHERF2 NHP2 NIBAN1 NISCH NIT2 NKG7 NKX3-1 NME1 NOL4L NOL9 NOP14 NOP2 NOP56 NOP58 NOS2 NPM1 NR1D1 NR3C1 NRARP NSD2 NSMCE1 NT5C3A NUAK2 NUDT15 NUMBL NUP107 ODAD1 OLA1 OLFM1 ORMDL3 OSBPL8 OTULIN P2RY10 P2RY8 PABPC4 PACS1 PAK1IP1 PALM PARP11 PARVB PARVG PBXIP1 PCGF5 PCNX1 PCOLCE PCYT1A PDCD1 PDCD4 PDE1B PDE4B PDE4D PDE8A PDK1 PDLIM7 PEA15 PEDS1 PELI1 PELP1 PEPD PER1 PFKP PGAP6 PHACTR2 PHLDA2 PHYH PICALM PIEZO1 PIK3CD PIK3CG PIK3R2 PIK3R5 PIM1 PIM3 PITPNC1 PITPNM1 PITPNM2 PITRM1 PLAC8 PLCB2 PLCD1 PLCG2 PLD2 PLEC PLEK PLEKHG3 PLEKHM2 PLEKHN1 PLEKHO1 PLEKHO2 PLVAP PLXND1 PNP PNPLA6 POLB POLR1A POLRMT PORCN PPAN PPARD PPIF PPP1R14B PPP1R16B PPP1R18 PPP1R9B PPP2R5C PPP3CA PPP3CC PPRC1 PRDM1 PRDX1 PREX1 PRF1 PRKCA PRKCE PRKD3 PRMT5 PSME1 PSMG1 PSMG3 PSTPIP2 PTAFR PTBP3 PTGER4 PTH1R PTK2B PTOV1 PTPN12 PTPN4 PTPN6 PTPN7 PTPRE PTPRJ PTTG1IP PUM3 PWWP2A PXN PYCR3 RAB11FIP1 RAB27A RAB3IP RAC2 RACK1 RAD51D RAP1B RAP1GAP2 RAP2B RAPGEF1 RARA RASA2 RASGRP1 RASSF2 RBCK1 RCAN3 RCBTB1 RCHY1 RDX REEP5 REXO2 REXO4 RFFL RFLNB RGS1 RGS10 RGS2 RHOC RHOQ RIN3 RIOX2 RNASEH2B RNF149 RNF6 RNPEPL1 RORA RPL10A RPL11 RPL12 RPL13 RPL14 RPL15 RPL17 RPL19 RPL21 RPL22 RPL23 RPL23A RPL24 RPL27 RPL27A RPL28 RPL29 RPL3 RPL30 RPL31 RPL32 RPL34 RPL35 RPL35A RPL36 RPL36A RPL37 RPL37A RPL38 RPL39 RPL4 RPL5 RPL6 RPL7 RPL7A RPL8 RPL9 RPLP0 RPLP1 RPLP2 RPP38 RPS10 RPS11 RPS12 RPS13 RPS14 RPS15 RPS15A RPS16 RPS17 RPS18 RPS19 RPS2 RPS20 RPS21 RPS23 RPS24 RPS25 RPS26 RPS27 RPS27A RPS28 RPS29 RPS3 RPS3A RPS4X RPS5 RPS6 RPS6KA1 RPS6KA5 RPS6KB1 RPS7 RPS8 RPS9 RPSA RRAS2 RRBP1 RRM2 RRP12 RRP7A RRP9 RRS1 RSAD2 RSL24D1 RTN4R RUNX1 RUNX2 RUNX3 RUSC1 RUVBL1 RXRA S100A1 S100A10 S100A11 S100A13 S100A4 S100A6 S1PR1 S1PR5 SAMD3 SAMSN1 SATB1 SBK1 SCG5 SCMH1 SCO2 SEC14L2 SELENOH SELENOS SELL SEMA4A SEMA6D SENP6 SEPTIN3 SERINC1 SERINC5 SERPINB1 SERPINB9 SERTAD1 SERTAD3 SESN2 SH2D2A SH3BP1 SH3BP2 SH3GL1 SHB SIAH2 SIK3 SKAP2 SLA SLA2 SLAIN1 SLBP SLC11A2 SLC16A6 SLC1A5 SLC22A17 SLC25A25 SLC25A36 SLC2A3 SLC30A1 SLC33A2 SLC35D2 SLC35E3 SLC35H1 SLC37A1 SLC4A7 SLC66A3 SLC6A3 SLC6A6 SLC75A1 SLCO3A1 SLF1 SMAD2 SMAD7 SMN1 SMPD1 SMTN SND1 SNN SNRPD2 SNTB2 SNX10 SNX20 SNX8 SOCS1 SOCS3 SOCS7 SOD1 SORBS3 SOX4 SP4 SPN SPNS3 SPOCK2 SPR SPRN SPRY2 SPRYD3 SPTAN1 SPTBN1 SQSTM1 SRCIN1 SRGAP2 SRGAP3 SRPK2 SSBP4 SSH1 SSH3 SSR4 ST3GAL2 ST3GAL4 ST3GAL5 ST6GALNAC2 ST6GALNAC4 ST6GALNAC6 STAT4 STIM2 STK10 STK40 STMN3 STOM STRADB SUB1 SUN1 SUPT4H1 SUSD1 SUSD3 SYK SYNE1 SYNPO SYT11 SYTL1 SYTL2 TACC1 TADA2A TAF1D TAF4B TAF8 TAF9 TAGLN2 TANGO2 TARBP2 TBC1D10A TBC1D16 TBC1D20 TBK1 TBL1X TBX21 TC2N TCEA2 TCF3 TCF7 TCHP TECR TEKT5 TES TESC THEMIS2 THRA THY1 TIAM1 TIMCC TIMM13 TIMM44 TIMM9 TKFC TLE4 TMBIM1 TMC6 TMEM109 TMEM123 TMEM164 TMEM187 TMEM223 TMEM9 TMX4 TNF TNFAIP2 TNFRSF1A TNFRSF1B TNFRSF25 TNFSF10 TNFSF12 TNFSF8 TOMM7 TOMM70 TOP2B TP53I11 TP53I13 TP53INP1 TP73 TPM2 TPRG1L TRADD TRAK2 TRAPPC5 TREML2 TRERF1 TRIM8 TRIOBP TRMT1 TRPC3 TSEN2 TSPAN14 TSPO TSPYL2 TSR1 TTF2 TUBA1A TUBA4A TUBB TUBB4B TUBB6 TXK TXN TXNRD2 UBALD2 UBE2S UBL3 UCHL1 UCP2 UMODL1 UNC119 UTP14A UTP15 UTP18 UTP3 UTP4 VAMP1 VAMP5 VARS1 VCF1 VCL VEGFB VIM VOPP1 VPS26B VPS37B VPS37C VRK1 VSIG10 VWA7 WBP1L WDR3 WDR4 WDR43 WDR77 WSB2 WSCD1 XAF1 XK XYLT1 YAE1 YBX3 YWHAQ ZBED4 ZBTB18 ZC3H10 ZC3HAV1 ZCCHC14 ZCCHC18 ZDHHC18 ZEB1 ZEB2 ZFPM1 ZGPAT ZNF202 ZNF22 ZNF239 ZNF296 ZNF362 ZNF367 ZNF609 ZNF618 ZNF683 ZNF76 ZNF831 ZRANB1 ZSWIM6 ZYX
Column: Table_1.xlsx-S1_DEGs_ex_vivo_CTL_subsets-Naive_vs_Terminally
Caption: 575 and 709 DEGs were identified as upregulated in Tn and Tterm, respectively ( **Supplementary Table S1**)  Click here for additional data file

Genes (617): ABCA2 ABHD15 ACSL4 ACTB ACTG1 ACTN4 ADAM19 ADAMTS10 ADAP1 ADGRE5 ADGRG1 ADGRG5 AEN AGTRAP AHI1 AHNAK AKAP7 ALDH3A2 ALDOA ALPK2 AMIGO2 ANGPT2 ANXA2 ANXA5 AOAH AP1S2 APBB1 APEX1 APOBR APP AQP3 ARF6 ARHGAP26 ARHGAP31 ARHGEF11 ARHGEF16 ARHGEF3 ARPC5L ARRB1 ARRB2 ASF1B ATAD2 ATF6 ATF7IP2 ATOH7 ATP11A ATP2B4 BACH2 BAG3 BATF BCL11B BCL2 BCL2L1 BCL2L11 BEND5 BHLHE40 BIRC5 BMAL1 BPGM BRPF3 BST2 CAB39L CAMK2G CAPG CAPN2 CAPZA1 CASP2 CASS4 CAVIN3 CBLB CCDC50 CCL4 CCL5 CCNYL1 CCR2 CCR5 CCR7 CCR9 CD1D CD244 CD27 CD300A CD4 CD58 CD6 CD86 CDC14B CDC20 CDC42EP3 CDCA7 CDH1 CDKN1B CDKN2C CDR2 CDT1 CEMIP2 CENPE CENPF CEP135 CERS2 CERS6 CHST2 CHST7 CHSY1 CILK1 CITED2 CLIP2 CLSPN CMPK2 CMTM7 COQ2 COQ8B CORO1C CPD CPPED1 CRACR2A CRELD2 CSF1 CSGALNACT2 CST7 CTDSP1 CTSB CTSC CTSD CTSH CUX1 CX3CR1 CXCR3 CXXC5 CYRIA CYTH4 DAPK2 DBP DCPS DDIT3 DECR2 DENND1B DENND3 DHX34 DLG4 DNAJB13 DNASE2 DOCK5 DOCK9 DOK2 DPP4 DPYSL2 DUSP16 DUSP4 DUSP5 DUT DYNLL1 DYNLRB1 DYNLT3 DYRK2 E2F1 E2F2 EFHD2 ELOVL5 EMB EML4 EMP1 ENTPD4 EOMES ESYT1 EVL EXOC3L2 EZH2 F2R F8 FABP3 FADS3 FAM117B FAM171B FAM43A FAM89B FAR2 FAS FASLG FCER1G FCGR3A FCMR FCSK FEN1 FGL2 FGR FKBP5 FLNA FMNL3 FOSL2 FOXP1 FRY FSCN1 FXYD7 GADD45B GALNT11 GARIN3 GARIN5A GAS7 GATA3 GBP1 GDPD5 GFI1 GIMAP5 GINS1 GLCCI1 GLIPR2 GLUL GNAQ GNB2 GNG10 GNL3 GNLY GOLIM4 GOLM1 GPR174 GPR183 GPR25 GPR55 GPX1 GRAMD4 GRK3 GSTA4 GYG1 GZMB GZMK H2AZ1 H3C6 HABP4 HDGFL3 HIPK2 HK3 HMGB2 HMGN2 HOMER2 HOPX HPSE HYCC1 ICAM3 ICOSLG IFFO2 IFI30 IFI6 IFIT3 IFNAR1 IFNG IFNGR2 IFT80 IGF2R IL10RA IL12RB1 IL12RB2 IL18R1 IL27RA IL2RB IL2RG IL4R IL6R IL7R IMPDH2 INF2 INKA1 IQGAP2 IRAK2 IRF8 ITGA4 ITGA6 ITGAL ITGAM ITGB1 ITGB2 ITM2C JAKMIP1 JUP KCTD10 KIAA0930 KIAA1328 KIF22 KIFC2 KLF9 KLHL6 KLK7 KLRG1 KLRK1 LAG3 LAPTM5 LASP1 LAT2 LAX1 LCN2 LDLR LDLRAP1 LEF1 LGALS1 LHPP LIMD1 LITAF LIX1 LMNB1 LNPEP LPCAT2 LPXN LRRC42 LRRFIP1 LSM14B LSP1 LTBP1 LY75 LY9 MAF MAP2K2 MAP4K4 MARCHF2 MBD2 MCM2 MCM3 MCM4 MCM5 MCM6 MDN1 METRNL MEX3C MGST1 MICAL1 MICAL2 MIDN MISP3 MKI67 MLXIP MMD MPND MTFP1 MTSS1 MYADM MYB MYBL2 MYC MYL9 MYO1C MYO1F MYO1G NAA40 NAPSA NBEAL2 NCK1 NDFIP2 NEDD9 NEK6 NFIL3 NHERF1 NIBAN1 NISCH NKG7 NKX3-1 NOL9 NOS2 NRARP NRP1 NSD2 NT5C3A NUAK2 NUGGC ODAD1 ODF2 ORAI3 OSBPL8 PAK1IP1 PARP11 PARVB PARVG PCGF5 PCLAF PCNA PCOLCE PDCD1 PDE4D PDE8A PDK1 PDLIM7 PELI1 PFKP PFN1 PGAP6 PHACTR2 PHF11 PHYH PICALM PIEZO1 PIK3CG PIM1 PITRM1 PLAC8 PLCB2 PLCD1 PLCG2 PLEK PLEKHG3 PLEKHO2 PLP2 PLVAP PLXND1 PNP PNPLA6 PPARD PPIF PPP1R18 PPP2R5C PPP3CA PPP3CC PRDM1 PRDX1 PRF1 PRKCE PSMB9 PSMG3 PSTPIP1 PTAFR PTGER4 PTH1R PTMS PTOV1 PTPN4 PTPN6 PTPN7 PTPRCAP PTPRE PXN RAB11FIP1 RAB3IP RAC2 RAD51D RAP1GAP2 RAPGEF1 RASA2 RCAN3 RCBTB1 RCHY1 RDX RFLNB RGS10 RGS2 RHOC RHOQ RIOX2 RNF149 RNF6 RORA RPA3 RPL22 RPL23 RPL34 RPL5 RPS19 RPS23 RPS24 RPS27A RPS28 RPS3A RPS6KA1 RRAS2 RRBP1 RRM2 RRP9 RRS1 RTN4R RUNX2 RUNX3 S100A1 S100A10 S100A11 S100A13 S100A4 S100A6 S100B S1PR5 SAMD3 SAMHD1 SATB1 SCMH1 SEC14L2 SELENOP SELL SENP6 SEPTIN11 SEPTIN3 SERPINB9 SERTAD1 SERTAD3 SH2D2A SH3BGRL3 SH3BP1 SH3BP2 SHB SHKBP1 SIAH2 SKAP2 SLA SLBP SLC16A6 SLC1A5 SLC22A17 SLC25A24 SLC25A5 SLC30A1 SLC37A1 SLC38A1 SLC66A3 SLC6A3 SLC75A1 SLCO3A1 SMAD7 SMC2 SMPD1 SNTB2 SNX10 SNX20 SOX4 SP4 SPC24 SPN SPOCK2 SPRY2 SPTBN1 SRGAP2 SRPK2 ST3GAL2 ST3GAL5 ST6GALNAC2 ST6GALNAC4 ST6GALNAC6 STAMBPL1 STING1 STMN1 STMN3 STOM SUPT4H1 SUSD1 SYK SYNE1 SYNPO SYTL2 TAF4B TAF8 TAGLN2 TBC1D20 TBX21 TC2N TCEA2 TCF7 TCHP TECR TES TGIF1 THEMIS2 THY1 TIAM1 TIGIT TIMM9 TK1 TLE4 TLNRD1 TMBIM1 TMEM109 TMEM9 TNFAIP2 TNFRSF1A TNFRSF1B TNFSF10 TNFSF12 TNFSF8 TNNI2 TOP2A TOX2 TP53I13 TPM2 TPM4 TPX2 TRAF1 TRERF1 TRIM8 TRIOBP TSPAN14 TSPO TSPYL2 TTF2 TUBA1A TUBA1B TUBA4A TUBB TUBB4B TXK TXN TXNRD2 TYMS UCP2 UHRF1 UNC119 VAMP1 VAMP5 VCL VIM WSB2 XCL1 YBX3 YWHAQ ZBED4 ZBTB18 ZCCHC18 ZEB1 ZEB2 ZFPM1 ZNF239 ZNF296 ZNF683 ZNF831 ZRANB1 ZYX
Column: Table_1.xlsx-S1_DEGs_ex_vivo_CTL_subsets-Naive_vs_Intermediate
Caption: 575 and 709 DEGs were identified as upregulated in Tn and Tterm, respectively ( **Supplementary Table S1**)  Click here for additional data file

Genes (309): ABCB1 ABHD15 ABRACL ACOT11 ACTN1 ADAM15 ADAM19 ADAM8 ADAMTS10 ADGRG1 ADRB2 ADSL AFF3 AGAP3 AHNAK AKR1B1 ANKRD13D AQP3 ARHGAP21 ARHGAP23 ARHGAP26 ARHGAP31 ARHGEF16 ASF1B ATG4D ATP2B1 AXIN2 B3GNT2 BATF3 BCL2 BIRC5 BPGM BZW2 C1QBP CAMK4 CAPG CCDC34 CCR2 CCR7 CCR9 CD244 CD27 CD28 CD4 CD69 CD79A CD96 CDC14B CDC20 CDC42BPG CDCA7 CDT1 CEBPD CENPF CHD7 CLIP2 CLIP4 CLNK CNN2 COQ2 COTL1 COX17 CPM CPOX CSGALNACT2 CTSH CXCR3 CYCS DAAM1 DAPK2 DAPL1 DENND1B DENND2D DHFR DNAJB13 DOCK5 DOCK9 DPP4 DUT EDEM1 EGLN3 EMP1 EOMES EPSTI1 EVL EXOC3L2 EXOSC5 FABP3 FADS3 FAM107B FAM162A FAM171B FBL FCMR FCRL6 FLNB FOSL2 FOXD2 FOXO3 GABBR2 GADD45B GART GAS6 GAS7 GFI1 GINS1 GK5 GLIPR2 GLUL GNA12 GNL3 GNLY GOLIM4 GPR183 GPR25 GPR37 GRAMD1A GRK4 GRWD1 GTSF1 GYPC GZMK HDAC4 HEG1 HIF1A HNF4A HPSE HSPE1 ICOS ID2 IDH3A IFITM3 IL10 IL18R1 IL4R IL6R IL7R IRAK2 ITGA5 ITGAE ITM2C JAML KCNA3 KCNB1 KDM1B KIF22 KIF7 KIFC2 KLF2 KLF3 KLHL8 KLK7 KLRD1 KLRG1 LAG3 LBH LDLRAP1 LEF1 LRP1 LRP11 LTB LXN LYST MAD2L1 MAF MALT1 MAN1C1 MAN2B1 MAP4K4 MAP4K5 MCM2 MCM3 MCM4 MDK MEF2A METRNL MFGE8 MFSD6 MKI67 MRTO4 MTHFD1 MX1 MYBL2 MYC N4BP3 NEK6 NFKBIZ NHP2 NME1 NOS2 NPM1 NPM3 NR1D1 NRARP NSMCE1 NUDT15 NUGGC NUMBL PALM PCLAF PDE4B PDK1 PIK3CD PIK3R2 PLAC8 PLCB2 PLEKHG3 PLEKHN1 PLEKHO1 PMAIP1 PPA1 PPP1R14B PRDM1 PRKCA PTAFR PTH1R PTMS PTTG1 PWWP2A RAB19 RAB3IP RASSF2 RELB RFLNB RGS10 RHOQ RNASEH2B RNF149 RPLP0 RPS15 RPS2 RUVBL1 RXRA S1PR1 S1PR5 SAMHD1 SAMSN1 SATB1 SELL SEMA6D SERINC5 SERPINB1 SESN2 SHB SLAIN1 SLC11A2 SLC35E3 SLC38A1 SMAD2 SMAD7 SMC2 SMTN SNTB2 SNX8 SOCS1 SOCS3 SOD1 SORBS3 SPC24 SPNS3 SPOCK2 SPTBN1 SRCIN1 SRGAP3 SSH3 SSR4 STAMBPL1 STMN1 STMN3 STRBP SUSD1 SUSD3 SYNPO SYT11 SYTL2 TBC1D10A TBC1D16 TCF7 TCHP THRA TIGIT TIMM13 TIMP1 TK1 TKFC TMEM123 TNF TNFRSF25 TP53 TP53I13 TPM4 TRIM8 TRMT1 TUBB6 TXNIP TYMS UBALD2 UBE2S UHRF1 UMODL1 VAMP1 WSCD1 YBX3 ZCCHC14 ZEB1 ZEB2 ZNF202 ZNF618 ZNF831
Column: Table_1.xlsx-S1_DEGs_ex_vivo_CTL_subsets-Intermediate_vs_Terminally
Caption: 575 and 709 DEGs were identified as upregulated in Tn and Tterm, respectively ( **Supplementary Table S1**)  Click here for additional data file

Genes (95): ACOT7 ATP2B4 B3GNT2 BBC3 BCL2 BCL2A1 BCL2L11 BICDL1 CBLB CCL4 CD28 CD69 CENPM CTLA4 DENND2B DHRS3 DUSP2 DUSP4 DUSP5 EGR1 EGR3 EMP1 EOMES EVI2A EXOSC5 GCNT1 GPR174 GPR183 GRWD1 HIC1 HIVEP3 HSP90AB1 ICOS ID2 ID3 IL4R IRF4 ITM2A ITPR2 JARID2 KCNQ5 KLF9 LAG3 LAX1 LIMD1 LY9 METTL1 MICAL1 MLLT1 MYB MYO6 NAB2 NCOA1 NET1 NFATC1 NME1 NOP14 NPM3 NR4A2 NR4A3 PARK7 PER1 PHB2 PITPNM2 PLEK PLK3 PRDX6 PRKCA PTMS PTPN22 PTPN6 PUS7 PYCR1 RASL10B REEP2 RGS1 RRP12 SAMSN1 SEPTIN11 SERINC5 SESN3 SFXN3 SH2D2A SLC25A5 SMAD3 SNX9 SRGN ST6GALNAC4 TNFRSF1B TNFRSF9 TPST2 TTC39B VAV3 XCL1 ZNF593
Column: Table_1.xlsx-S3_DEGs_In_vitro_stimulation-Naive_ConA_vs_Medium
Caption: 575 and 709 DEGs were identified as upregulated in Tn and Tterm, respectively ( **Supplementary Table S1**)  Click here for additional data file

Genes (1297): AAMP AARS1 AATF ABCB8 ABCE1 ABCF1 ABCF2 ABT1 ACOT7 ACSL4 ACSL5 ACTG1 ACTL6A ACTR3 ADAM17 ADGRE5 ADIPOR1 ADO ADPRS AEBP2 AEN AFTPH AGK AGO2 AHCTF1 AHCY AHSA1 AIMP2 AK2 AK6 AKAP1 AKIRIN1 AKR1B1 ALDH3A2 ALG3 AMD1 AMMECR1L AMPD2 ANO6 APBB1IP APEX1 APRT ARAP2 ARF4 ARFGAP1 ARFRP1 ARG2 ARHGEF2 ARHGEF3 ARID3B ARL5B ARPC5L ASNS ASNSD1 ATF3 ATF4 ATF5 ATF6 ATL2 ATP13A3 ATP1A1 ATP1B3 ATP2A2 ATP2B4 ATP6AP2 ATP6V1E1 AZIN1 B3GALT6 B3GNT2 BACH1 BACH2 BAIAP2 BATF BATF3 BAZ1A BBC3 BCAT1 BCL10 BCL2 BCL2A1 BCL2L1 BCL2L11 BCL3 BCL6 BCL7B BCLAF1 BCOR BDP1 BEND3 BHLHE40 BICDL1 BID BIRC3 BMS1 BNIP1 BOD1 BOP1 BPNT2 BRI3BP BRIX1 BSPRY BTAF1 BTF3L4 BTG2 BUB3 BYSL BZW1 BZW2 C1QBP CACYBP CALR CAMLG CAPRIN1 CARS1 CBFB CBLB CBLL1 CCDC25 CCDC59 CCDC86 CCDC9 CCL3L1 CCL4 CCL5 CCND2 CCNL1 CCNYL1 CCT2 CCT3 CCT4 CCT5 CCT6A CCT7 CCT8 CCZ1 CD164 CD28 CD40LG CD53 CD69 CD83 CD84 CDC37 CDK17 CDK2AP1 CDK5R1 CDK8 CDKN1A CDKN3 CDV3 CEBPG CEBPZ CENPM CEP57 CFL1 CFLAR CHAC1 CHCHD4 CHCHD7 CHD1 CHD4 CHERP CHKA CHMP6 CHMP7 CHORDC1 CHRAC1 CHST11 CHSY1 CISD2 CISH CLIC4 CLINT1 CLTB CLUH CNEP1R1 CNOT1 COA7 COIL COQ10B COX10 COX7A2 CREM CRLS1 CRTAM CRY1 CSRNP1 CSTF2 CSTF2T CTLA4 CTPS1 CTU2 CWC22 CWC25 CXCL16 CXXC5 CYCS DAXX DAZAP1 DBF4 DCAF1 DCAF13 DCUN1D1 DCUN1D5 DDIT4 DDX18 DDX19A DDX21 DDX27 DDX31 DDX39A DDX3X DDX47 DDX49 DDX5 DDX51 DDX52 DDX54 DDX56 DEGS1 DELE1 DENND2B DENND4A DENND5A DESI1 DGKE DHFR DHRS3 DHX15 DHX30 DHX33 DHX36 DHX37 DIMT1 DKC1 DLST DNAJA1 DNAJA2 DNAJA4 DNAJB11 DNAJB12 DNAJB14 DNAJB6 DNAJB9 DNAJC11 DNAJC15 DNAJC2 DNAJC21 DNAJC24 DNAJC3 DNMT3A DNTTIP2 DOHH DOT1L DPCD DPH1 DPH3 DRAP1 DRG1 DSTN DUS3L DUSP2 DUSP5 DYRK3 E2F4 EBNA1BP2 EEF1E1 EFHD2 EGR1 EGR2 EGR3 EHBP1L1 EIF1 EIF1AD EIF1AX EIF1B EIF2S1 EIF2S2 EIF2S3 EIF3A EIF3B EIF3J EIF3M EIF4A1 EIF4A3 EIF4E EIF4E2 EIF4EBP1 EIF4G1 EIF4G2 EIF5 EIF5A EIF5B ELAC2 ELK1 ELK4 ELL2 ELOA ELOC ELOVL5 ELP5 EMC8 EMG1 EML4 ENTPD4 ENY2 EPOP EPRS1 ERRFI1 ESF1 ETF1 ETNK1 ETV3 EVI2A EXOSC10 EXOSC2 EXOSC3 EXOSC4 EXOSC5 EXOSC6 EXOSC9 EZH2 FABP5 FADD FAM185A FAM53C FANCD2 FARSA FARSB FAS FASN FASTKD3 FASTKD4 FBL FBXO11 FBXO4 FGFR1 FIP1L1 FMNL3 FOS FOSB FOSL1 FOSL2 FOXK2 FOXP4 FTSJ1 FTSJ3 FUBP1 FURIN FXN G3BP1 GABPB1 GADD45B GAR1 GARIN3 GBP1 GCC1 GCLC GCN1 GCNT1 GDI2 GEMIN4 GEMIN5 GET1 GFI1 GGCX GHITM GIMAP1 GLS GMEB2 GNE GNL1 GNL2 GNL3 GOLT1B GON7 GOSR2 GPALPP1 GPAT4 GPATCH4 GPCPD1 GPD2 GPN1 GPR171 GPR174 GPR18 GPR65 GPRIN1 GPSM1 GRPEL1 GRSF1 GRWD1 GSPT1 GSTM3 GTF2B GTF2F2 GTPBP4 HAPLN4 HARS1 HAT1 HBEGF HDAC7 HEATR1 HIC2 HIF1A HILPDA HINT1 HIVEP2 HIVEP3 HK2 HMGCR HMGXB4 HNRNPA0 HNRNPA2B1 HNRNPA3 HNRNPAB HNRNPD HNRNPF HNRNPH1 HNRNPH2 HNRNPM HPRT1 HS6ST1 HSD17B7 HSF2 HSP90AB1 HSPA13 HSPA14 HSPA4 HSPA5 HSPA8 HSPA9 HSPBP1 HSPD1 HSPE1 HSPH1 HYOU1 IAH1 ICAM1 ICE1 ICOS ID2 IDH3A IDH3B IER5 IFNG IFNGR1 IFRD1 IFRD2 IL15RA IL2 IL21R IL2RA IL2RG IL4R IL6ST ILF2 IMP3 IMP4 INO80C INTS6 IPMK IPO4 IPO5 IPO7 IPPK IRAG2 IRAK2 IRF1 IRF3 IRF4 IRF7 IRF8 ISG15 ISG20L2 ISOC1 ITFG2 ITGAL ITK ITPKC ITPRID2 JARID2 JUNB JUND KDELR2 KDM6B KDM7A KDM8 KHSRP KIAA1191 KIF5B KLF10 KLF16 KLF9 KMT5A KPNA2 KPNA3 KPNB1 KTI12 KTN1 LAG3 LAP3 LARP1 LARP1B LARP4 LARP4B LARP7 LARS1 LASP1 LAX1 LCP2 LETM1 LGALS3BP LIF LIMD1 LIMK1 LITAF LLPH LMNA LMNB2 LMO4 LNPK LPCAT3 LRPPRC LRRC59 LRRC8B LRRC8C LSM12 LSM3 LTA LTN1 LTV1 LY9 LYAR LYPLA1 LYSMD2 M6PR MAFF MAFK MAGI3 MAGOH MAGOHB MAK16 MAN1A1 MANF MAP2K3 MAP3K14 MAPK1IP1L MAPK6 MAPK8 MAPKAPK2 MAPRE1 MAT2A MBD3 MCM6 MCUB MCUR1 MDH2 MDN1 MED27 METAP1 METAP2 METTL1 METTL13 METTL16 METTL21A METTL9 MEX3C MFSD2A MIA3 MICAL1 MIEF1 MIER2 MIS12 MIX23 MLF2 MLLT1 MMUT MORF4L2 MPDU1 MPHOSPH10 MPHOSPH6 MRI1 MRM3 MRPL11 MRPL15 MRPL17 MRPL19 MRPL20 MRPL28 MRPL35 MRPL4 MRPL40 MRPL42 MRPL44 MRPL46 MRPL50 MRPL52 MRPL55 MRPL58 MRPS23 MRPS27 MRPS35 MRPS6 MRPS7 MRTO4 MTPAP MTRF1 MTRR MUL1 MX1 MYB MYBBP1A MYC MYD88 MYL9 MYO1C MYO6 NAA15 NAA25 NAA50 NAB1 NAB2 NABP1 NAF1 NAMPT NANP NAP1L4 NARS1 NASP NAT10 NCBP1 NCK2 NCOA4 NDE1 NDEL1 NDFIP1 NDUFAF4 NECAP1 NEDD9 NEMP1 NET1 NF2 NFAT5 NFATC1 NFKB1 NFKB2 NFKBIA NFKBIB NFKBID NFKBIE NFKBIZ NGDN NHP2 NIFK NIP7 NKRF NLE1 NLRP3 NMD3 NME1 NOB1 NOC2L NOC3L NOC4L NOCT NOL10 NOL11 NOL6 NOLC1 NOP14 NOP16 NOP2 NOP56 NOP58 NOP9 NPM1 NPM3 NR2C2AP NR4A2 NR4A3 NSA2 NSFL1C NSMCE3 NSRP1 NSUN2 NSUN4 NSUN5 NT5C NT5C3B NT5DC3 NTMT1 NUCLEOLIN NUDC NUDT4 NUFIP1 NUP153 NUP188 NUP35 NUP50 NUP62 NUP88 NUPR1 NUS1 NUTF2 NXT1 OAT ODC1 ORAI2 OSGEP OSGIN2 OTUD4 OTUD6B OVCA2 P2RY11 P2RY14 PA2G4 PABPC4 PAF1 PAK1IP1 PAK2 PARP14 PAWR PAXBP1 PCGF6 PCK2 PDAP1 PDCD1 PDCD11 PDCD2L PDCL3 PDE12 PDE8A PDIA6 PEA15 PELI1 PELO PER1 PES1 PFDN2 PFDN4 PFKFB3 PFKP PFN1 PGGT1B PGM2 PGM3 PHAX PHB1 PHB2 PHF11 PHF5A PHF6 PHYKPL PIM1 PIM2 PIM3 PINX1 PISD PITPNA PITPNM2 PKM PKNOX1 PLAGL2 PLEK PLEKHF2 PLK3 PMAIP1 PMEPA1 PMPCA PNO1 PNP PNPT1 POLR1B POLR1C POLR1E POLR1F POLR1G POLR2D POLR2H POLR2K POLR2L POLR3A POLR3B POLR3D POLR3E POLR3H POLRMT POM121C POP1 POU2AF1 POU2F2 PPA1 PPAN PPFIA1 PPIA PPIB PPID PPP1CB PPP1R13B PPP1R14B PPP1R15A PPP1R15B PPP2R2A PPP4C PPP4R2 PPRC1 PRDM15 PRDX1 PRDX6 PREB PRELID3B PRKAR1A PRKCH PRMT1 PRMT5 PRP4K PRPF18 PRPF19 PRPF38B PRPS1 PRR22 PSMA5 PSMA6 PSMB2 PSMB3 PSMB7 PSMB9 PSMC1 PSMC2 PSMD1 PSMD10 PSMD11 PSMD12 PSMD14 PSMD2 PSME3 PSMG1 PSMG2 PTBP1 PTCD3 PTDSS1 PTGER4 PTGES3 PTK2B PTMA PTPN1 PTPN11 PTPN2 PTPN22 PTPN6 PTPN7 PTPRE PTRH2 PUM3 PURB PUS1 PUS3 PUS7 PUSL1 PWP1 PWP2 PYCR1 QKI RAB11FIP1 RAB12 RAB19 RAB21 RAB8B RAB9A RABIF RAD23A RAN RANBP1 RANGAP1 RAP1A RASGEF1A RASGEF1B RB1 RBBP7 RBBP8 RBM17 RBM18 RBM19 RBM28 RBM3 RBM34 RBM8A RBMX RBPJ RCAN1 RCC1 RCC1L RCC2 RCL1 REEP2 REL RELA RELB RELL1 RER1 RERE REXO1 REXO2 REXO4 RFK RGCC RGS1 RGS16 RHEB RIC3 RILPL2 RIOK1 RIOK2 RNF126 RNF19A RNF2 RNF217 RNFT1 RNMT ROCK2 RPF1 RPF2 RPL7L1 RPP38 RPP40 RPS6KA1 RPUSD2 RRAD RRN3 RRP1 RRP12 RRP15 RRP7A RRP8 RRP9 RRS1 RSL1D1 RSL24D1 RTCA RTL5 RUVBL1 RUVBL2 RYBP S1PR2 SACS SAFB2 SAMD4B SAMSN1 SAP30BP SAR1B SBDS SDAD1 SDF4 SEC14L1 SEC23B SEC24A SEC61A1 SEC61B SELENOH SELENOI SELENOS SEMA4F SEMA7A SENP3 SEPTIN11 SERBP1 SERINC5 SERP1 SERTAD1 SETD1A SF3A3 SF3B3 SFPQ SFXN1 SGK1 SGPL1 SH2B3 SH2D2A SH3BP2 SHOC2 SHQ1 SIAH2 SIK1 SINHCAF SKI SKIL SLA SLAMF1 SLC12A4 SLC16A1 SLC1A5 SLC20A1 SLC25A25 SLC25A32 SLC25A33 SLC25A36 SLC25A39 SLC25A5 SLC29A1 SLC2A3 SLC30A1 SLC30A5 SLC35B2 SLC35F2 SLC38A1 SLC38A5 SLC39A6 SLC3A2 SLC43A3 SLC5A3 SLC5A6 SLC6A17 SLC6A9 SLC7A1 SLC7A5 SLC7A6 SMAD3 SMARCA5 SMIM3 SMN1 SNIP1 SNRNP27 SNRNP35 SNRNP40 SNRPA1 SNRPB SNRPB2 SNRPC SNRPD1 SNRPD3 SNRPF SNRPG SNU13 SNX25 SNX8 SNX9 SOCS1 SPCS3 SPEN SPOUT1 SPPL2A SPTSSA SPTY2D1 SREK1 SRF SRFBP1 SRGN SRM SRP14 SRP54 SRRM1 SRSF1 SRSF10 SRSF3 SRSF6 SRSF7 SRSF9 SSB SSR1 SSRP1 ST6GALNAC4 ST8SIA4 STARD7 STAT1 STAT2 STAT3 STAT6 STIP1 STK40 STOML2 STT3A STX11 STX1A STX5 STYX SUCLA2 SUCO SURF2 SWAP70 SYNCRIP SZRD1 TAF11 TAF12 TAF1B TAF2 TAF4B TAF9 TAGAP TAMALIN TAMM41 TANK TAP1 TAP2 TARS1 TBC1D24 TBC1D4 TBKBP1 TBL3 TBX21 TCERG1 TCP1 TDG TENT4A TESPA1 TET2 TFB2M TFPT TFRC TGIF1 THAP12 THAP5 THOC2 THOP1 THUMPD1 THUMPD3 TICAM1 TIMM10 TIMM10B TIMM13 TIMM17A TIMM44 TIMM8A TIMM8B TIPE1 TIPRL TJP1 TLCD1 TLE4 TM9SF3 TMA16 TMED5 TMEM140 TMEM183A TMEM184C TMEM185B TMEM201 TMEM208 TMEM88 TNF TNFAIP2 TNFAIP3 TNFAIP8 TNFRSF18 TNFRSF1B TNFRSF25 TNFRSF4 TNFRSF6B TNFRSF9 TNFSF11 TNFSF8 TNFSF9 TNIP2 TOE1 TOMM20 TOMM40 TOP1 TOR1B TOX4 TP53 TP53BP2 TP53I11 TPM2 TPM4 TPMT TPP2 TRA2A TRA2B TRAF1 TRAF2 TRAF3 TRAF4 TRIB1 TRIB3 TRIP10 TRMT1 TRMT11 TRMT2A TRMT6 TRMT61A TSC22D2 TSLIG3A TSPAN31 TSR1 TSSC4 TTC4 TUBA1B TUFM TWNK TXLNG TXNDC5 TXNL1 TXNRD1 TYW3 U2AF1 UAP1 UBA2 UBALD2 UBE2A UBE2D3 UBE2J2 UBE2N UBIAD1 UBQLN1 UBQLN4 UBXN2B UCHL3 UCHL5 UCKL1 UMPS UNC5B UPP1 URB1 URB2 USP31 USPL1 UTP14A UTP15 UTP18 UTP20 UTP23 UTP25 UTP3 UTP4 UTP6 VARS1 VASP VAV3 VEGFA VPS37B VPS4A VTI1B WARS1 WARS2 WBP4 WDR12 WDR18 WDR3 WDR36 WDR37 WDR4 WDR43 WDR46 WDR5 WDR74 WDR75 WDR77 WDR89 XBP1 XCL1 XIAP XPNPEP1 XPO5 XPOT XRN2 YAE1 YARS1 YBX1 YEATS2 YEATS4 YRDC YTHDF2 YWHAE YWHAG ZBP1 ZBTB1 ZBTB10 ZBTB21 ZBTB24 ZBTB9 ZC3H12A ZC3H15 ZC3H18 ZCCHC10 ZCCHC9 ZCRB1 ZDHHC5 ZDHHC9 ZFP36 ZFP36L1 ZHX2 ZMAT2 ZMIZ1 ZMYND19 ZNF140 ZNF202 ZNF281 ZNF451 ZNF507 ZNF593 ZNF598 ZNF614 ZNF706 ZNHIT3 ZNHIT6 ZPR1 ZSWIM6
Column: Table_1.xlsx-S3_DEGs_In_vitro_stimulation-Naive_PMA_Ionomycin_vs_Medium
Caption: 575 and 709 DEGs were identified as upregulated in Tn and Tterm, respectively ( **Supplementary Table S1**)  Click here for additional data file

Paper: PMC8900158 (part 1 of 2)
